Paper: PMC11042311
Gene lists read by software from the paper's tables and supplementary files (Rummagene). Names were converted to human gene symbols, whatever the organism studied; row order is not kept.

Column: nihpp-2024.04.17.589812v2.nxml-Table_3a-enzyme
Genes (5): SLC12A2, SLC1A3, SLC2A1, SLC2A2, SLC6A1
